Paper: PMC7825147
Gene lists read by software from the paper's tables and supplementary files (Rummagene). Names were converted to human gene symbols, whatever the organism studied; row order is not kept.

Column: ijms-22-00476.nxml--Broad_Group_of_Ligase
Caption: of TβRII. Phosphorylation of PAR6 is critical for TGFβ-dependent EMT in breast cancer models (**Table 1**)  List of E3 ubiquitin ligases and their involvement in TGFβ signaling in various cancersHECT E3 LigaseSMAD7Ubiquitination assisted relocation of SMAD7 to cytosolSMAD1/5/8SMAD4SMURF2SMAD2/3SMAD1SNoNNEDD4-2SMAD2WWP1ITCHRING E3 LigaseTRIM33TRIM62TRIM59TRAF4TRAF6PRAJAELFSCF–SKP2SCF–βTrCP1ROC1APCVHLARKADIA/RNF111RNF12Other E3 LigasesSMAD3
Genes (18): TRIM59, TRAF6, RLIM, SMAD2, WWP1, TRIM62, APC, ITCH, SMAD1, SMAD4, SMURF2, NEDD4L, SMAD7, SPTBN1, TRIM33, TRAF4, SMAD3, VHL
